Paper: PMC11075355 (part 1 of 2)
Gene lists read by software from the paper's tables and supplementary files (Rummagene). Names were converted to human gene symbols, whatever the organism studied; row order is not kept.

Column: 13059_2024_3253_MOESM3_ESM.xlsx-Tab_S23-Unnamed_3
Genes (2235): A1CF A2ML1 AAGAB AAR2 ABCA1 ABCB11 ABCC2 ABCD3 ABCG2 ABCG4 ABCG5 ABHD2 ABHD3 ABI1 ABI2 ABI3BP ABLIM1 ABT1 ABTB2 ACAD10 ACAP2 ACBD5 ACBD6 ACOT12 ACOT4 ACOT7 ACSBG2 ACSF3 ACSL1 ACSM4 ADAM12 ADAM17 ADAM22 ADAM28 ADAM32 ADAMTS12 ADAMTS17 ADAMTS18 ADAMTS19 ADAMTS20 ADAMTS6 ADAMTSL1 ADAMTSL3 ADAP1 ADARB2 ADCK1 ADCY8 ADD1 ADD2 ADGRF5 ADH1C ADH5 ADIPOR2 ADK ADORA3 ADSS2 AEBP2 AFF1 AFF4 AFG1L AFG2A AFMID AGAP1 AGBL4 AGO1 AGO2 AGPAT5 AHCTF1 AHCYL2 AIG1 AIMP1 AK5 AKAP3 AKAP6 AKAP7 AKR1C2 AKR1D1 AKT3 ALCAM ALDH1A2 ALG5 ALG6 ALMS1 ALPK1 ALPK2 AMBRA1 AMH ANGEL1 ANGPT1 ANK1 ANKDD1A ANKFN1 ANKHD1 ANKRD11 ANKRD13C ANKRD16 ANKRD17 ANKRD29 ANKRD31 ANKRD55 ANKRD6 ANKS1A ANKS1B ANKS3 ANLN ANO10 ANO3 ANO4 ANXA10 ANXA13 AOAH AOX1 AP1AR AP1B1 AP1M1 AP1M2 AP2B1 AP2S1 AP3B1 AP4B1 APBA2 APBB1 APBB2 APC APCDD1L AQR AR ARB2A ARF4 ARHGAP15 ARHGAP23 ARHGAP24 ARHGAP25 ARHGAP26 ARHGAP29 ARHGAP30 ARHGAP32 ARHGAP35 ARHGAP39 ARHGAP44 ARHGEF12 ARHGEF26 ARHGEF28 ARHGEF38 ARID1B ARID2 ARID4B ARID5B ARL14EPL ARL3 ARL8B ARMC9 ARMH4 ARPC1B ARSL ASB18 ASB2 ASB3 ASB7 ASCC3 ASGR2 ASH1L ASIC2 ASNS ASPH ASPRV1 ASTN2 ASXL3 ATF1 ATF5 ATF6 ATL1 ATM ATMIN ATOSA ATP10B ATP11A ATP13A3 ATP2C2 ATP5PB ATP6V1A ATP6V1C1 ATP7A ATP8A1 ATP8A2 ATP8B4 ATP9A ATP9B ATR ATRNL1 ATXN1 ATXN10 AUTS2 AVL9 AXDND1 B2M B3GALT1 B3GNT5 BABAM2 BANK1 BANP BARD1 BATF2 BAZ2B BCAR3 BCAS3 BCAT1 BCKDHB BCL2L13 BCO1 BCR BICD1 BICDL1 BIRC6 BLK BLM BLTP1 BLTP3B BMERB1 BMP2K BMP6 BMPER BMPR1A BMPR1B BMPR2 BMS1 BNC2 BNIPL BOLL BORA BPI BPIFB2 BRAF BRDT BRINP1 BRPF3 BRWD1 BRWD3 BTBD8 BTD BTRC BZW1 C10orf90 C11orf65 C12orf56 C1orf185 C1orf56 C2orf42 C2orf76 C3orf70 C4BPB C4orf17 C4orf33 C5AR2 C8A C8orf34 C9orf85 CA10 CA13 CA5B CAB39L CABIN1 CABLES1 CACHD1 CACNA1E CACNA2D1 CACNA2D3 CACNB2 CACNB4 CACUL1 CADM2 CADPS2 CALD1 CAMK2D CAMK4 CAMKMT CAMTA1 CAP2 CAPN1 CAPN3 CAPN8 CAPRIN2 CARF CARMIL1 CASC3 CASP6 CAT CATSPERT CBFA2T2 CBFA2T3 CBLB CCAR1 CCBE1 CCDC125 CCDC138 CCDC146 CCDC148 CCDC150 CCDC167 CCDC170 CCDC171 CCDC178 CCDC180 CCDC191 CCDC38 CCDC62 CCDC73 CCDC77 CCDC83 CCDC85A CCDC90B CCDC91 CCL21 CCNB1 CCNB1IP1 CCNE2 CCNT1 CCSER1 CCT6B CD200R1 CD247 CD276 CD36 CDC23 CDC27 CDC42BPA CDCA2 CDCA7L CDCP1 CDCP2 CDH10 CDH12 CDH13 CDH18 CDH19 CDH6 CDIN1 CDK12 CDK14 CDK15 CDK19 CDKAL1 CDS1 CDS2 CDYL CECR2 CELF1 CELF4 CENPC CENPK CENPP CENPW CEP112 CEP126 CEP128 CEP135 CEP152 CEP250 CEP57L1 CEP68 CEP78 CEP83 CEP95 CERKL CERS6 CFAP263 CFAP44 CFAP61 CFAP69 CFAP77 CFLAR CHCHD3 CHD9 CHEK1 CHGB CHM CHMP2B CHRM2 CHST10 CHST11 CIB2 CIB4 CKAP2L CKM CLASP2 CLDN15 CLEC16A CLEC17A CLEC3B CLIC2 CLIC4 CLIC6 CLNK CLOCK CLVS2 CMKLR2 CMTM4 CMTR1 CNBD1 CNDP1 CNIH3 CNOT6 CNST CNTLN CNTN4 CNTN5 CNTNAP5 COBLL1 COG6 COL14A1 COL15A1 COL21A1 COL23A1 COL25A1 COL4A5 COL5A1 COL5A3 COL6A5 COL8A1 COLEC12 COLQ COMMD6 COP1 CORIN COX7A2L CPE CPED1 CPM CPNE3 CPNE4 CPVL CPXM2 CRADD CREB3L2 CREM CRLS1 CRMP1 CROT CRPPA CRYBG3 CRYL1 CSDE1 CSF1R CSMD1 CSMD3 CSNK1G1 CSNK1G3 CSPP1 CSRNP3 CSTA CSTB CSTPP1 CTBS CTCF CTDSPL2 CTNNA1 CTNNA3 CTNNB1 CTNND2 CTSW CUBN CUL4B CUL5 CXADR CYP19A1 CYTH3 DAB1 DAB2IP DAPK2 DARS2 DBT DCAF12 DCAF6 DCAKD DCBLD1 DCC DCLK1 DCTPP1 DDC DDR2 DDX1 DDX17 DDX46 DDX50 DECR2 DEFB127 DEK DENND10 DENND4A DENND4C DENND5A DENND5B DEPDC4 DGAT2L6 DGKH DGKI DGKK DHRS11 DHX32 DHX57 DHX8 DIAPH3 DIO2 DIPK1A DIS3L DISC1 DISP1 DLC1 DLG2 DLG5 DLGAP1 DLGAP2 DLGAP4 DMD DMTN DMXL2 DNA2 DNAAF4 DNAH1 DNAH10 DNAH9 DNAI7 DNAJB12 DNAJC11 DNAJC14 DNAJC5B DNMBP DNMT1 DNTT DOCK10 DOCK2 DOCK3 DOCK4 DOCK8 DOK6 DOP1B DPF3 DPM1 DPP10 DPP6 DPY19L3 DPYD DPYS DPYSL5 DROSHA DSC2 DSCAM DSCAML1 DSG4 DSN1 DSPP DST DTHD1 DTNA DTNBP1 DYM DYNC1I1 DYNC2H1 DYRK3 DYSF DYTN DZIP1L EBAG9 EDA EEFSEC EFCAB5 EFCAB7 EFCC1 EFEMP2 EFHB EFHC1 EFHC2 EFL1 EFR3B EFS EGFL6 EHBP1 EIF2AK4 EIF2B2 EIF3J EIF4B EIF4E EIF4G2 EIF5B ELAPOR1 ELAPOR2 ELF2 ELF5 ELK4 ELMOD2 ELOVL2 ELOVL5 ELOVL6 EML5 ENDOD1 ENO2 ENTHD1 ENTPD1 ENTPD7 EP300 EPB41L4A EPC2 EPHA4 EPHA5 EPHA6 EPHB6 EPS15 ERBB4 ERBIN ERC2 ERCC6 ERCC6L2 ERCC8 ERG ERO1A ESR1 ESRP1 ESRRB ESRRG ETFA ETV3 EVC2 EXD2 EXOC4 EXOC6B EXOSC7 EXT1 EYA1 EYA2 EYA4 EZH2 F2 F8 FAABTP FAF1 FAF2 FAM120C FAM135B FAM13A FAM13B FAM167A FAM168A FAM168B FAM169A FAM184B FAM222B FAM227B FAM240A FAM53B FAM91A1 FANCA FANCB FANCI FANK1 FARP1 FASTKD1 FAXDC2 FBN1 FBP1 FBXL13 FBXO30 FBXO34 FBXO4 FBXO47 FBXO7 FBXO8 FBXW4 FCHSD2 FCRL4 FDFT1 FECH FEM1C FER FER1L6 FGD3 FGD6 FGF12 FGF13 FGF14 FGFR1 FGFR2 FGGY FHIP1A FHIT FHOD3 FIG4 FIGN FILIP1 FIS1 FLI1 FMC1-LUC7L2 FMN1 FNDC3A FNIP1 FNIP2 FOCAD FOXJ3 FOXM1 FOXN3 FOXP2 FRAS1 FREM2 FRMD3 FRMD4A FRMD6 FRRS1 FRS2 FRY FRYL FSD2 FSHR FSIP1 FSTL5 FTO FUBP3 FUT8 FXR1 FXR2 FYB2 FZD3 FZD4 GAA GAB2 GABBR2 GABRA1 GABRA2 GABRA3 GABRB1 GABRG1 GABRG3 GAD2 GADL1 GAL3ST3 GALK2 GALNT13 GALNT17 GALNT18 GALNT7 GALNTL6 GAP43 GARNL3 GATAD2B GATB GBF1 GCH1 GCK GCNT2 GDAP2 GEM GEMIN6 GFM1 GFOD2 GFPT1 GFPT2 GFRA1 GGNBP2 GHRL GIGYF2 GK5 GLB1 GLCE GLDC GLDN GLE1 GLG1 GLI3 GLIS3 GLRA2 GLRX5 GMDS GMPS GNA12 GNA14 GNAI3 GNB4 GNL3L GNPTAB GOLM1 GORASP2 GOT2 GPBP1L1 GPC3 GPC5 GPC6 GPD2 GPHN GPI GPM6A GPR158 GPR160 GPR176 GPSM2 GPX4 GRAMD1B GRAMD1C GRAP2 GRB10 GRHL2 GRIA4 GRID1 GRID2 GRIK1 GRIK2 GRIK3 GRIK4 GRIN3A GRIP2 GRM1 GRM5 GRM7 GRM8 GRPEL2 GRXCR1 GSE1 GSG1L GSTCD GTF2A1L GTF2F2 GTF3C1 GTF3C3 GULP1 GXYLT2 HACD2 HACL1 HAO1 HAPLN4 HAUS6 HBB HBE1 HCLS1 HCN1 HCRTR2 HDAC4 HEATR3 HEATR4 HEATR5B HEATR6 HECTD4 HECW1 HELB HEPH HEPHL1 HHAT HIF3A HIPK2 HIPK3 HK2 HLF HMCN1 HNF1A HNF4G HNRNPLL HNRNPR HOOK3 HPGD HPGDS HPS3 HPS5 HPSE2 HRH4 HS1BP3 HS3ST3A1 HS3ST4 HS3ST5 HS6ST2 HS6ST3 HSD17B1 HSD17B12 HSD17B4 HSDL2 HSPA12A HTR1F HTR2C HTR4 HTT HUNK HUWE1 HYCC1 IARS1 ICA1L IDE IDO2 IFRD2 IFT46 IFT56 IFT74 IFTAP IGFBP2 IGSF11 IGSF21 IGSF3 IGSF9B IHO1 IKZF3 IL12B IL12RB1 IL1RAPL1 IL1RAPL2 IL7 ILKAP IMMP2L INO80D INPP5F INSYN1 IP6K2 IPO11 IPPK IQCM IQGAP2 IQSEC1 IQUB IRAK1BP1 IRAK2 ITFG1 ITGA1 ITGA10 ITGA11 ITGA4 ITGA8 ITGA9 ITGB5 ITGBL1 ITIH5 ITK ITPR2 ITPRID1 ITSN1 IVD JAK1 JAK2 JAKMIP2 JARID2 JMJD1C JPH1 KANK1 KANSL1 KANSL2 KAT6B KATNBL1 KATNIP KAZN KCNB1 KCNB2 KCNC2 KCND2 KCNH5 KCNH8 KCNIP1 KCNIP4 KCNJ15 KCNJ6 KCNK1 KCNMA1 KCNMB4 KCNN2 KCNN3 KCNQ3 KCNQ5 KCTD8 KDF1 KDM1B KDM4C KDM5B KDM7A KEL KHDRBS2 KHDRBS3 KIAA0319 KIAA0319L KIAA0586 KIAA1217 KICS2 KIF13A KIF18A KIF21A KIF24 KIF26B KIF5C KIF6 KIF7 KIT KLF12 KLHDC10 KLHL1 KLHL2 KLHL20 KLHL29 KLHL3 KLHL32 KLHL8 KNTC1 KPNA1 KPNA3 KPNA6 KPNA7 KRAS KREMEN1 KRT20 KSR2 KTN1 LAMB1 LAMC3 LANCL3 LARP4 LARP6 LARS2 LCA5 LCA5L LDAH LDB2 LEF1 LEO1 LETM2 LGI1 LGMN LHFPL2 LHFPL3 LHFPL6 LIG3 LIMCH1 LIMD1 LIPC LMNTD1 LMO1 LNX1 LONRF2 LOXL2 LPAR1 LPAR3 LPCAT4 LPGAT1 LPIN1 LPP LPXN LRBA LRCH1 LRCH3 LRCH4 LRIG2 LRMDA LRP11 LRP12 LRP1B LRP2 LRPPRC LRRC2 LRRC28 LRRC36 LRRC38 LRRC3B LRRC3C LRRC7 LRRC74A LRRC9 LRRIQ1 LRRTM3 LRRTM4 LSAMP LSM10 LTBP1 LTBP2 LURAP1L LUZP2 LY86 LYG2 LZTS1 MACROD2 MAD1L1 MAEL MAGI1 MAGI3 MAL MAL2 MAML2 MAML3 MAN1A2 MAN2A1 MAN2B2 MAP1LC3B MAP2 MAP2K1 MAP2K6 MAP3K1 MAP3K2 MAP3K8 MAP4K5 MAPK10 MAPK8 MAPKAP1 MAPKBP1 MAPRE2 MARCO MAST2 MAST4 MASTL MAT2B MBD5 MBNL2 MCC MCCC1 MCCC2 MCF2L2 MCUB MDFIC MDH1B MDH2 MDN1 ME1 MEAF6 MED13L MED15 MED19 MED21 MED7 MEF2A MEGF11 MERTK MET METTL16 METTL3 MFAP1 MFAP3L MFN2 MGA MGAT4A MGAT5 MGME1 MGMT MICU1 MICU3 MID1 MIGA1 MIGA2 MINAR1 MINDY4 MIPOL1 MITD1 MITF MIX23 MKKS MKLN1 MLH1 MLH3 MLIP MLXIPL MMEL1 MMP20 MMRN1 MMS22L MOB3A MOB3B MOB4 MOCS3 MOGAT2 MON2 MORC4 MPC2 MPHOSPH9 MPP1 MPZL1 MRE11 MRPL37 MRPL39 MRPS14 MRPS25 MRPS27 MRPS28 MRRF MS4A12 MSN MTA3 MTAP MTDH MTF2 MTHFD1 MTHFD2 MTMR2 MTMR3 MTMR6 MTMR8 MTO1 MTPAP MTPN MTSS1 MTUS1 MUL1 MUSK MYBPC1 MYCBP2 MYL4 MYLK MYO1E MYO1F MYO1H MYO3B MYO5A MYO6 MYO7A MYO9B MYRFL N4BP1 NAA16 NAA35 NAALADL2 NALF1 NAMPT NASP NAV3 NBEA NBN NCALD NCAM2 NCAPD3 NCAPG2 NCBP1 NCEH1 NCOA1 NCOA2 NCOA7 NDRG4 NDST4 NDUFAF2 NDUFAF5 NDUFAF7 NDUFB6 NDUFS1 NDUFV2 NECAB1 NECTIN1 NECTIN3 NEDD4 NEDD4L NEDD9 NEGR1 NEK1 NEK11 NEK3 NEK5 NEK9 NELL1 NEMP2 NENF NEO1 NETO1 NEURL3 NFASC NFATC3 NFIC NFX1 NGEF NGLY1 NHEJ1 NHLRC3 NHSL1 NIPA1 NKAIN1 NKAIN2 NKAIN3 NKD1 NLGN1 NLK NLRP3 NMD3 NME7 NOA1 NOL11 NOL7 NOP58 NOS2 NOSIP NOTCH2 NOVA1 NOVA2 NPAS3 NPAT NPC2 NPEPPS NPHP1 NR2C2 NR3C2 NR6A1 NRCAM NRDC NRG1 NRG2 NRG3 NRP2 NRXN1 NRXN3 NSD1 NSD3 NT5C2 NTF3 NTMT2 NTN1 NTN4 NTNG1 NTRK2 NUBP1 NUDT15 NUDT3 NUFIP1 NUMB NUP153 NUP205 NXN NXPH1 NXPH2 NYAP2 ODAD2 ODAD4 ODF2 OGDH OLFM3 OMA1 OPA1 OPCML OPHN1 OR51A7 OR51F1 OR51G1 OR51G2 OR51L1 OR52J3 ORC5 OS9 OSBPL11 OSBPL1A OSBPL3 OSBPL9 OSCP1 OSR1 OSTF1 OSTN OTUD7A P3H3 P4HA1 PAAF1 PABPC4 PACC1 PADI2 PAFAH1B1 PAG1 PAH PAIP2 PAK1 PAK5 PALLD PALM2AKAP2 PAN3 PANK3 PAQR8 PARD3B PARD6B PARP12 PARP2 PARP4 PARP8 PARP9 PARPBP PARVA PARVB PBRM1 PBX3 PCCB PCDH9 PCLO PCMTD1 PCNA PCNX4 PCP4 PCP4L1 PCSK5 PCSK6 PCYT1A PCYT1B PDCL3 PDE1A PDE1C PDE3B PDE4B PDE4D PDE5A PDE8A PDGFC PDGFRA PDLIM5 PDS5A PDS5B PDSS2 PDZRN4 PECR PELI1 PENK PEX5L PEX7 PFKFB1 PGAP1 PGCKA1 PGM1 PGM2 PGM2L1 PGPEP1L PHACTR1 PHF12 PHF14 PHF2 PHF20L1 PHF21A PHF21B PHF24 PHF6 PHF8 PHLDB2 PHLPP2 PHTF1 PI4KA PIBF1 PICALM PID1 PIGG PIGK PIK3C2B PIK3C2G PIK3CB PINX1 PIP5K1A PITPNM3 PIWIL2 PIWIL4 PKD1 PKHD1 PKP4 PLAC1 PLAG1 PLCB1 PLCB4 PLCE1 PLCL2 PLCXD3 PLD5 PLEKHA5 PLEKHG1 PLIN2 PLPP4 PLPPR1 PLSCR1 PLSCR5 PLXDC1 PLXDC2 PLXNC1 PMFBP1 PODXL2 POLA1 POLE4 POLQ POLR2A POLR2E POR POT1 POU2F3 POU6F2 PPARD PPFIA2 PPFIBP1 PPHLN1 PPIC PPIF PPIP5K1 PPIP5K2 PPM1E PPM1H PPM1L PPME1 PPP1R14D PPP1R1B PPP1R9A PPP2R2A PPP2R2B PPP2R3C PPP2R5A PPP2R5E PPP3CA PPP4R2 PPP4R4 PPP6R2 PRC1 PRCP PRDM11 PRDM14 PRDM16 PRDM2 PREP PRICKLE2 PRKAA1 PRKAG2 PRKAR2A PRKCB PRKCE PRKCI PRKCQ PRKCZ PRKD1 PRKDC PRKN PRLR PROS1 PRPF40B PRR11 PRR13 PRRC2C PRRG2 PRSS55 PRSS58 PRXL2C PSEN1 PSMA6 PSMC3 PSMC6 PSMD1 PSMD7 PSME3IP1 PSPC1 PSTPIP1 PTAFR PTCHD4 PTDSS1 PTGER2 PTH2R PTK2 PTN PTPDC1 PTPN13 PTPN21 PTPN22 PTPN4 PTPRA PTPRB PTPRG PTPRK PTPRM PTPRN2 PTPRO PTPRT PUM3 PUS7L PWP1 PYGL PYROXD1 QDPR QKI QTMAN RAB19 RAB26 RAB28 RAB30 RAB32 RAB3C RAB43 RAB6A RABEP1 RABEPK RABGAP1L RACGAP1 RAD18 RAD51B RAD9B RALA RALGAPA1 RALGAPA2 RALGPS1 RALGPS2 RALY RALYL RANBP2 RANBP6 RANBP9 RAP1B RAP1GAP RAPGEF2 RAPGEF4 RASAL2 RASGEF1B RASGRF2 RASSF2 RASSF5 RAVER2 RBFOX1 RBKS RBL1 RBM26 RBM47 RBM6 RBMS3 RBPMS RCAN1 RCAN2 RECK REEP1 RELCH RELN RERGL REST REV1 RFX3 RFX7 RGL1 RGMB RGS17 RGS20 RGS21 RGS6 RGS7 RGS7BP RGSL1 RHOV RHPN2 RIBC1 RIMS2 RIN2 RIPOR2 RLBP1 RLF RMDN1 RNF13 RNF144A RNF144B RNF150 RNF157 RNF17 RNF180 RNF19A RNF217 RNGTT RNLS ROBO1 ROBO2 ROCK1 ROCK2 ROR1 ROR2 RORA RPAP3 RPIA RPL7A RPRD1B RPS6KA2 RPS6KA5 RPS8 RRAGB RRP1 RSBN1L RSF1 RSRC1 RSU1 RTCB RTF1 RTF2 RTL4 RTN1 RTTN RUBCN RUNDC1 RUNDC3B RUNX2 RUSF1 RXFP1 RXFP2 RYR2 RYR3 SACK1F SACS SAE1 SAMD12 SANBR SAP30 SARAF SARNP SASH1 SATB2 SBF2 SBNO2 SCAF4 SCAMP5 SCAP SCAPER SCD5 SCFD1 SCFD2 SCG5 SCIN SCMH1 SCN7A SCN9A SCYL2 SDCCAG8 SDK1 SEC23B SEC23IP SEC24D SEC63 SEMA3A SEMA3C SEMA4D SEMA5A SEMA5B SEMA6D SERAC1 SERINC1 SERPINA6 SERPINE2 SETD5 SETDB1 SEZ6 SF3B1 SF3B2 SF3B3 SFMBT1 SFMBT2 SFRP1 SGCD SGCZ SGIP1 SGMS1 SGO2 SGPP2 SH3BP4 SH3PXD2A SH3RF2 SHANK2 SHISA9 SHISAL1 SHLD1 SHOC2 SIM1 SIPA1L1 SKA2 SKAP1 SKAP2 SLAIN2 SLC10A1 SLC10A6 SLC12A2 SLC12A8 SLC13A1 SLC15A1 SLC16A1 SLC16A12 SLC16A4 SLC20A2 SLC22A15 SLC23A2 SLC24A2 SLC24A3 SLC25A12 SLC25A13 SLC25A14 SLC25A16 SLC25A17 SLC25A21 SLC25A26 SLC25A36 SLC26A4 SLC26A5 SLC26A6 SLC26A8 SLC27A1 SLC2A13 SLC30A5 SLC30A6 SLC30A9 SLC35A3 SLC35A5 SLC35D1 SLC35F3 SLC35F4 SLC35F5 SLC36A2 SLC39A10 SLC39A8 SLC44A1 SLC44A5 SLC49A4 SLC4A4 SLC5A12 SLC6A15 SLC71A1 SLC8A1 SLC9A8 SLC9A9 SLC9B1 SLC9C1 SLC9C2 SLCO3A1 SLCO4C1 SLCO5A1 SLIT3 SLMAP SMAD1 SMAD2 SMAD3 SMARCA4 SMARCA5 SMARCAD1 SMARCC1 SMC1A SMC1B SMC6 SMCHD1 SMIM31 SMKR1 SMURF1 SMYD3 SNAP23 SNAP29 SNCA SNPH SNRPG SNTB2 SNTG1 SNTN SNW1 SNX24 SNX25 SNX29 SNX30 SNX4 SNX7 SNX9 SOCS6 SORBS2 SORCS1 SORCS2 SORCS3 SOS1 SOX5 SOX6 SPAG11B SPAG16 SPARCL1 SPART SPAST SPATA6 SPATS2 SPATS2L SPC25 SPECC1 SPG11 SPHKAP SPINK5 SPIRE1 SPMIP7 SPMIP9 SPOCD1 SPOCK1 SPPL3 SPRED1 SPTLC2 SQOR SREBF2 SRGAP3 SRL SRP54 SRP68 SRP72 SRP9 SRPK2 SRRM4 SRRT SRSF6 SSBP3 SSPN SSUH2 SSX2IP ST6GAL1 ST6GALNAC5 ST8SIA4 ST8SIA5 STAG1 STAG2 STAP1 STARD3 STARD4 STARD8 STAU2 STIL STK3 STMND1 STON2 STOX2 STPG1 STPG2 STRBP STRN3 STT3A STX17 STX8 STXBP4 STXBP5 STXBP5L STYXL1 SUCLG2 SUDS3 SUGCT SUGT1 SULT4A1 SUMO1 SUN1 SUSD1 SV2B SVOP SWI5 SWT1 SYAP1 SYK SYNPO2 SYNPR SYT16 SYT9 SYTL3 TAB2 TACC2 TACR2 TACR3 TADA2A TAF1D TAF3 TAF5L TAF8 TAFA1 TAFA4 TAFA5 TAL2 TANGO6 TAOK1 TARS3 TATDN1 TBC1D13 TBC1D15 TBC1D22A TBC1D2B TBC1D5 TBC1D7 TBC1D8 TBC1D9B TBCK TBPL2 TC2N TCAF1 TCAIM TCEA1 TCF12 TCF20 TCF4 TCN1 TCTN1 TDP1 TDRD3 TEAD1 TECTA TEK TENM2 TENM3 TERB2 TERF1 TESPA1 TET1 TEX11 TFAP2D TFEC TGFB1 TGFBR3 TGM7 THAP1 THAP12 THOC3 THRB THSD4 THSD7A THSD7B THUMPD1 TIAM1 TIAM2 TIMMDC1 TK1 TLE1 TLK1 TLN2 TM7SF3 TMC3 TMCC1 TMCO1 TMED10 TMEFF2 TMEM108 TMEM116 TMEM117 TMEM131L TMEM132C TMEM132D TMEM144 TMEM178B TMEM182 TMEM196 TMEM236 TMEM242 TMEM245 TMEM260 TMEM266 TMEM39A TMEM68 TMLHE TMTC1 TMTC3 TMTC4 TNKS TNR TNRC6C TOB2 TOGARAM1 TOM1L1 TOMM70 TOP6BL TOPORS TOR3A TOX TP63 TP73 TPRG1 TRAFD1 TRAK2 TRAM1 TRANK1 TRAPPC12 TRAPPC8 TRAPPC9 TRERF1 TRIM13 TRIM14 TRIM37 TRIM72 TRIO TRMT10A TRMT6 TRPC3 TRPC4 TRPC5 TRPM3 TRPM6 TRPM8 TRPS1 TRRAP TSC1 TSEN15 TSGA10IP TSHR TSNAXIP1 TSPAN12 TSPAN14 TSPAN16 TSPAN18 TSPAN19 TSPAN9 TSPEAR TSPO TTBK2 TTC33 TTC8 TTLL5 TUBA1B TUBA8 TUT4 TVP23C TWSG1 TXK TXLNG TXNDC8 TXNDC9 TXNL1 TXNRD1 TYRO3 UACA UBA6 UBAP2 UBE2D1 UBE2E2 UBE2O UBE2U UBE2V2 UBE2W UBE3A UBR2 UBR3 UCK2 UGT8 UHRF1 ULK4 UNC13C UNC5C UPK1A USP12 USP13 USP14 USP31 USP4 USP40 USP8 UST UTRN UVRAG VANGL2 VAPA VAT1L VAV2 VAX2 VCAN VCPIP1 VGLL4 VIM VIPR2 VPS13A VPS13B VPS13C VPS13D VPS26C VPS35 VPS41 VPS4B VPS50 VPS51 VPS52 VPS8 VSIG10 VSTM4 VTI1A VTI1B VWA3A VWA5A VWA8 VWC2 VWDE VWF WASHC3 WBP1L WDCP WDFY2 WDR11 WDR18 WDR26 WDR33 WDR35 WDR62 WDR72 WDR76 WDTC1 WIPF2 WLS WNK1 WNK3 WT1 WWC1 WWOX WWP1 XIRP2 XKR4 XKR6 XPO4 XPO7 XPOT XRCC5 XRN2 XXYLT1 YAP1 YEATS4 YES1 YIPF1 YIPF2 YIPF6 YTHDF2 YWHAQ YWHAZ ZAN ZBTB10 ZBTB16 ZBTB20 ZBTB38 ZBTB44 ZBTB7C ZC3H11D ZC3H12B ZC3H4 ZC3HAV1 ZDHHC21 ZDHHC6 ZFAND3 ZFAT ZFHX3 ZFP90 ZFPM2 ZHX3 ZMAT4 ZMIZ1 ZMYM1 ZMYM4 ZNF185 ZNF235 ZNF3 ZNF304 ZNF326 ZNF341 ZNF366 ZNF423 ZNF45 ZNF451 ZNF496 ZNF521 ZNF532 ZNF536 ZNF566 ZNF599 ZNF609 ZNF614 ZNF618 ZNF789 ZNF804A ZNF804B ZNF81 ZNF831 ZNRF2 ZPLD1 ZRANB3 ZSCAN12 ZSWIM6 ZWILCH ZZZ3

Column: 13059_2024_3253_MOESM3_ESM.xlsx-Tab_S24-Unnamed_11
Genes (833): A1CF AAMP AAR2 ABCA1 ABCB11 ABCC2 ABCG2 ABHD2 ABHD3 ABI3BP ABLIM1 ACADL ACBD6 ACOT12 ACOT7 ACP5 ACSL1 ADAM12 ADAM22 ADAMTS12 ADAMTS18 ADAMTS19 ADAMTS20 ADAMTS6 ADAMTSL3 ADD1 ADIPOR2 ADK ADORA3 AEBP2 AFF1 AFF4 AFMID AGAP1 AGBL4 AGO2 AIG1 AIMP1 AKAP6 AKR1C2 AKT3 ALCAM ALDH18A1 ALG5 ALG6 ALMS1 AMBRA1 ANGPTL8 ANKS1A ANLN ANO4 AP1AR AP2B1 AP3B1 APBA2 APBB1IP APC APLP1 AQR AR ARB2A ARF4 ARHGAP12 ARHGAP24 ARHGAP30 ARHGAP44 ARHGEF12 ARHGEF28 ARHGEF38 ARID1B ARID2 ARID5B ARL3 ARMC12 ARSL ASB2 ASH1L ASNS ASPH ASPRV1 ATF5 ATOSA ATP1B1 ATP5PB ATP8A1 ATP9A ATR ATRNL1 ATXN10 B2M BAMBI BAZ2B BCAR3 BCAS3 BCAT1 BCKDHB BIRC6 BLTP1 BLTP3B BMERB1 BMP2K BMPR1A BMPR2 BNC2 BNIPL BORA BRDT BRWD1 BRWD3 BTD C10orf90 C11orf65 C1orf56 C3orf70 C4orf33 C8orf34 CA13 CAB39L CABLES1 CACNA2D1 CADPS2 CALD1 CAMKMT CAMTA1 CAPN1 CAPN3 CAPN8 CARF CARMIL1 CAST CAT CBFA2T2 CCDC191 CCDC38 CCDC85A CCDC91 CCNB1 CCSER1 CCT6B CD14 CD247 CD276 CD36 CDH13 CDH6 CDIP1 CDK14 CDS1 CDV3 CDYL CECR2 CENPU CENPW CEP126 CEP128 CEP57L1 CEP68 CEP95 CFAP44 CFLAR CHAC1 CHCHD3 CHD9 CHEK1 CHST10 CIB2 CLASP2 CLEC3B CLIC2 CLMN CNTN4 COL14A1 COL21A1 COL5A1 COLEC12 COMMD4 COMMD6 COP1 COPS5 CORIN COX7A2L COXFA4L2 CPE CPED1 CPNE3 CPXM2 CRADD CRHR2 CRMP1 CROT CRPPA CRYBG3 CRYL1 CSF1R CSNK1G3 CSTA CSTB CTBS CTNNA3 CTNNB1 CTNND2 CXADR CYP20A1 CYTH3 DAB2IP DAPK1 DBT DCAF6 DCAKD DCBLD1 DCLK1 DDR2 DENND4C DENND5B DGAT2L6 DGKH DHRS11 DIAPH3 DISC1 DISP1 DLC1 DLG2 DLGAP4 DMTN DNAI7 DNASE2B DOCK4 DOCK7 DPF3 DPY19L3 DPYD DPYS DPYSL5 DSC2 DST DTHD1 DTNBP1 DUSP11 DYM DYNC1I1 DYNC2H1 DYNLT5 DZIP1L ECHDC1 EEFSEC EFS EHD3 EIF3J EIF4E EIF5B ELF2 ELOC ELOVL2 ELOVL6 EMG1 ENDOD1 EPHB6 ERBIN ERC2 ERCC8 ESF1 ESRP1 ETFA ETNPPL EZH2 F8 FAABTP FAF1 FAM13A FAM169A FAM227B FAM53B FARP1 FAXDC2 FBN1 FBXO30 FCHSD2 FDFT1 FEM1C FER FERMT1 FGF13 FGFR1 FGFR2 FHIP1A FHIT FIG4 FILIP1 FLI1 FNDC3A FOXJ3 FOXN3 FRMD3 FRMD4A FRMD6 FRRS1 FRS2 FRY FRYL FXR1 FYB2 GALK2 GALNT17 GATB GCNT2 GDAP2 GLI3 GLRX5 GMDS GMPS GNA12 GOLM1 GORASP2 GPBP1L1 GPC3 GPC6 GPD2 GPHN GPI GPM6A GPR160 GRAMD1B GRB10 GRID2 GRIK2 GRM8 GSE1 GTF2A1L GTF2F2 GULP1 H4C8 HACD2 HACL1 HBB HBE1 HEATR3 HECTD4 HFE HIBCH HIF3A HIPK2 HIPK3 HMCN1 HNRNPLL HOOK3 HOXB6 HOXD3 HPGD HPS5 HRH4 HSD17B4 HSDL2 HSPA12A HTR1F IDE IGFBP2 IGSF11 IMMP2L INO80D INPP5F INSYN1 IQGAP2 IQSEC1 ITGA1 ITGA11 ITGA4 ITGA8 ITGA9 ITGBL1 ITIH5 ITPR2 ITPRID1 IVD JMJD1C KANK1 KANSL1 KAZN KCND2 KCNH8 KCNN3 KDF1 KDM7A KHDRBS2 KHDRBS3 KIF21A KIF5C KIT KLF12 LAMC3 LCA5 LEF1 LGMN LHFPL2 LIMCH1 LMF1 LOXL2 LPAR3 LPP LRBA LRP12 LRRC2 LRRC28 LSAMP LTBP1 LTBP2 LYG2 MAL MAL2 MAP3K1 MAP3K2 MAPK8 MAPKAP1 MAPRE2 MAST4 MBD5 MCC MCCC1 MCCC2 MCUB MDN1 ME1 MED13L MED21 MED7 MEF2A MET MFAP3L MGA MGAT4A MGAT5 MGLL MGME1 MGMT MICU3 MID1 MIGA1 MIGA2 MIPOL1 MITF MIX23 MKLN1 MLH3 MLXIPL MMP11 MOB3B MOB4 MOCS3 MOGAT2 MPHOSPH9 MRE11 MRPL37 MRPL39 MRPS14 MRPS27 MS4A12 MSN MTMR3 MUL1 MYCBP2 MYL4 MYLK MYO1E MYO5A MYO6 MYOC NAALADL2 NAMPT NASP NBEA NCEH1 NCOA1 NCOA2 NDRG4 NDUFA2 NDUFV2 NECTIN3 NEDD4L NEMP2 NET1 NFATC3 NFIC NHLRC3 NHSL1 NKAIN1 NME7 NOSIP NOTCH2 NOVA1 NPAS3 NPC1L1 NPW NR2C2 NR4A3 NSD1 NSD3 NT5C2 NTN1 NTN4 NTRK2 NUDT15 NUDT3 NUMB NUP205 ODAD4 OLFM1 OPHN1 ORC5 OSBPL3 OSBPL9 OSTF1 OSTN OXR1 P4HA1 PAAF1 PACSIN3 PADI2 PAFAH1B1 PAH PALM2AKAP2 PARD3 PARD3B PARP4 PCCB PCP4 PCP4L1 PCSK5 PCSK6 PCYT1A PDE4B PDE4D PDGFRA PDS5B PDSS2 PECR PENK PFKFB1 PGAP1 PGM1 PHACTR1 PHF14 PHF21A PHLDB2 PIBF1 PID1 PIGK PIK3C2G PIPOX PIWIL2 PKD1 PKHD1 PKP4 PLAG1 PLAT PLCB1 PLCB4 PLCE1 PLEKHA5 PLXDC1 PLXDC2 POLE4 POU2F3 PPFIA2 PPIF PPIH PPM1F PPM1L PPP1R1B PPP1R9A PPP2CB PPP2R5A PPP4R2 PPP4R4 PRC1 PRDM14 PRDM2 PRICKLE2 PRKAG2 PRKCZ PRKD1 PROS1 PRR11 PRRC2C PSMA6 PSMC3 PSMC6 PSPC1 PTDSS1 PTK2 PTN PTPRB PTPRG PYGL QDPR QTMAN RAB15 RAB32 RABEP1 RABGAP1L RAD18 RAD51B RALA RALGAPA1 RALGAPA2 RALY RANBP9 RAP1GAP RAPGEF2 RASAL2 RASGEF1B RASSF5 RBKS RBM15 RBM6 RBMS3 RBPMS RCAN1 RCAN2 RCOR2 RECK RELCH REV1 RFX7 RGS17 RHNO1 RHOV RIMS2 RMI2 RNF144B RNF150 RNF217 RNLS ROBO1 ROBO2 ROCK2 ROR2 RORA RPAP3 RPL35 RPL7A RPS6KA2 RRP1 RSRC1 RXFP1 RYR2 SAE1 SAP30 SARNP SBF2 SCARA3 SCD SCFD1 SCFD2 SCG5 SCIN SDCCAG8 SDS SELENOW SEMA3A SEMA5A SEMA6D SERPINA11 SERPINA6 SERPINE2 SESN1 SFRP1 SGMS1 SGPP2 SH3PXD2A SH3RF2 SHISA9 SKA2 SKAP2 SLC10A1 SLC15A1 SLC16A1 SLC24A2 SLC25A16 SLC25A17 SLC25A26 SLC25A36 SLC2A4 SLC30A6 SLC35A3 SLC35F3 SLC36A2 SLC39A8 SLC43A2 SLC44A1 SLC71A1 SLC71A2 SLC9A9 SLCO2A1 SMARCAD1 SMC1A SMYD3 SNCA SNRPG SNX25 SNX7 SOCS6 SORBS2 SOS1 SOX6 SPAG11B SPARCL1 SPATA6 SPATS2 SPATS2L SPCS1 SPECC1 SPG11 SPINK5 SPOCK1 SQOR SRGAP3 SRPK2 SRRM4 SRXN1 ST6GAL1 STARD3 STAU2 STK3 STON2 STPG2 STX17 STX8 STXBP5 SUCLG2 SUDS3 SUGCT SULT2A1 SUMO1 SYNPO2 TAOK1 TARS3 TATDN1 TBC1D13 TBC1D22A TBC1D8 TBC1D9B TCAF1 TCF20 TCF4 TDRD3 TEK TENM3 TESK1 TET1 TGFBR3 THAP7 THRB TIMM8B TK1 TLK1 TMC3 TMCO1 TMEM117 TMEM182 TMEM242 TMEM245 TMEM260 TOP6BL TOPORS TPRG1 TRAFD1 TRAPPC9 TRIM13 TRIM3 TRIM37 TRPM8 TRPS1 TSPAN14 TSPAN18 TSPO TTBK2 TUBA1B TUT4 TVP23C TXNRD1 UBE2D1 UBE2E2 UBE2U UBE2V2 UBR3 UCK2 UGT8 UHRF1 UNC5C UROS UTRN UVRAG VAT1L VCAN VIM VIPR2 VPS13A VPS13B VPS13C VPS13D VSTM4 VWA5A VWA8 VWF WBP1L WDFY2 WDR18 WDR26 WDR35 WDR37 WLS WNK1 WNK3 WWP1 XIRP2 XPO4 XPO7 YTHDF2 ZBTB10 ZBTB16 ZBTB20 ZBTB38 ZBTB7C ZFAND2A ZFAT ZFP36 ZFPM2 ZHX3 ZMYM4 ZNF235 ZNF532 ZNF618 ZNF668 ZNRF2
